Source: Rummagene, which extracts columns of genes from supplementary tables. Genes are given as human symbols even where the study used another organism, and not in the table's order.

Genes (69): LAT, TOX2, CHIT1, SRGN, RILPL2, NFKBIA, JAK3, RAB13, CTLA4, HPCAL1, MYC, AGMAT, NRG2, TC2N, CD3D, DERL3, TMC8, VPS37B, JCHAIN, CD69, SPOCK2, ICOS, PRKCH, JRK, JUNB, CD6, TCF7, CLU, ITK, PRDM1, FPR1, TMEM178B, ALPK2, CHRNA1, CHST2, SCARA3, RAI2, CYP27B1, IL2RB, CXCL13, FKBP11, IGLL5, DSP, IL32, IL21, DGKA, SH2D1A, TIGIT, SIRPG, ITM2A, XBP1, CD3E, CSTA, CHI3L1, CD200, GJA1, GFPT2, NDRG1, EMID1, HNRNPLL, PLEK, RTP5, HAMP, LGI2, SOCS3, CDC42EP4, TNFRSF9, C3, CD2
Column: 41467_2024_46220_MOESM5_ESM.xlsx-Sheet1-Unnamed_11

Genes (61): SLC40A1, ATP6V0D2, C3AR1, MS4A4A, SLC35E3, IL18BP, NRP1, CFD, CASS4, MCOLN1, DHRS3, A2M, BPIFB1, C1QB, MMP12, CCR1, PECAM1, FPR3, PLD3, CCL18, COL6A1, LYZ, ADAP2, CD163L1, MS4A6A, PLA2G15, COLEC12, C1QC, CTSB, CTSZ, BCR, PILRA, CST3, SLC7A8, SPEM1, ITM2B, RNASE6, CD163, MPEG1, IGFBP5, C1QA, ABCA1, SLC18B1, SELENOP, LGMN, PLTP, CD209, ADORA3, BGN, PYGL, SLC37A2, CD300A, BLVRB, FCGRT, SDC3, LIPA, PDK4, HPSE, MAMDC2, FOXP1, CXCR4
Column: 41467_2024_46220_MOESM5_ESM.xlsx-Sheet1-Unnamed_16

Genes (886): IGLL5, ZNF318, CCNG2, PAPOLA, GCNT3, STAP1, CYP4F3, H4C9, HMGB3, SELENOT, GLIS2, CLPTM1, MICAL3, CREG1, CYP27A1, USP17L3, RMI2, H2AC25, FGD6, LGI2, CHI3L1, STX7, AFG1L, CDKN2C, SLC1A2, NCCRP1, SPSB1, ADGRG5, TCF7, CD81, JCHAIN, FAM107B, FBLIM1, SNX3, PITHD1, FBXO27, RRAS2, H2AZ2, U2AF1, CEP128, TMEM131L, UGT8, ALDH2, SMAD9, P2RY8, IL6ST, UBB, LSP1, CDH1, SCARB1, LPP, RCOR1, ITGB4, CEP57, SLC1A1, RGS13, CTTN, MUSK, ATP1A4, HPSE, H2BC26, ADAM19, KEL, SEC14L1, PLD3, CALM2, KRT18, SHCBP1, DNAJB9, HMGA1, CD22, UBASH3B, BBS5, PLK1, PSIP1, STXBP6, ATP5IF1, SYVN1, PRAMEF6, MFGE8, GAL3ST4, ASAP2, FAM13B, H2BC17, DSC3, SLX4, SNX22, FAM81A, H4C13, GLRX3, ICOSLG, ALKAL2, EPS15, ATP8A1, CASQ1, ABLIM3, DSP, H3C11, UBE2J1, CDK19, PTPN18, PRRC2B, DAPP1, MAL2, STK40, FOXP4, IGSF10, LSM10, FBLN5, ELF1, BRWD1, ASF1B, ZZZ3, RAB30, CLIC6, PRDX3, TMEM150C, TEX9, COBLL1, VCAM1, MYO1B, SYBU, MIMS2, GSTM2, PRPSAP2, ITK, RPS20, CD19, CDCA7, SKA2, HNRNPA1, TACC3, B3GLCT, TXNDC17, CLIC4, CASD1, PCYOX1, IGF1, NADK2, CLU, SERPINA5, LTF, MARCKSL1, HMHB1, POU3F1, VAMP1, RFC1, MTMR12, CR2, LCK, H2BC10, RALY, GLUD2, PRODH, PARD3B, IGFBP2, KRT5, CDC25B, H3C13, CDV3, SORL1, HMGN1, SGPP1, ATOX1, CXCL14, TOX, PTMA, SRGAP1, LAPTM5, TERF2IP, WIPF1, LAMB3, H2BC3, NUP153, STK17A, EZR, NPPC, MEF2B, HLA-DQA1, COMMD4, PPP1R12B, PIP4K2A, STMN1, HSPB8, APOC1, CD9, LMNB1, ZBTB38, TTC9, LYSMD2, CEP20, MYO1E, MAP4K4, ZNF594, RGS5, BPTF, TUBB3, HPGD, AICDA, KREMEN1, TIMD4, TP53INP2, PTPRS, PCBP2, SOX8, TOX2, CHRAC1, CAPG, KLHL29, PAX5, E2F2, HMGB2, ANAPC15, CYTIP, PRMT8, LY75, EFNB2, ZNF705A, CFAP299, MBD4, H2AC14, PTP4A2, EYA3, LAMA3, DST, PCLAF, SMC4, H4C1, SEPTIN11, DNASE2, ATOSA, TOR3A, PDLIM3, TMEM176A, ANKRD65, TRAPPC2, LSR, MTA3, CSF2RA, CBX5, H1-1, PTPRC, CENPE, TP53, CCNB2, MME, SMOC2, POLD4, CR1, HAUS5, SHROOM3, LHFPL2, ITGB1BP1, GPR143, H3C3, FOXO1, AFF2, KIFC1, H2BC8, NUSAP1, DYNC2H1, HS3ST3A1, BCAS4, STRBP, RAP1B, CACNG5, SCD, TMEM37, COL6A1, LGMN, HAUS8, FLOT2, EVI2B, BCL6, EPAS1, PTPN9, BUB1B, CDC42EP5, NLK, SH3RF1, TMED8, H2AC21, NCEH1, RC3H2, ZNF106, STAG2, RBBP4, NGFR, BIRC3, OAZ1, CHRNA1, SASH3, RGS1, SLBP, DEF8, FAM3B, C16orf54, DTX1, TMEM131, PLEKHA2, NIBAN1, BLOC1S6, ATP6V0D2, KLHDC8B, SGPL1, MAOB, SLC38A9, PTPRM, ZC3H12D, H3C2, TMEM156, ATL2, H2BC14, TSPYL5, CTSL, LAMC2, SSR4, H2BC7, HDAC9, GGA2, ZNF581, SCIMP, TUBA1C, PARP1, H2AC15, NDN, CCDC184, VMA22, H2AZ1, RAB8B, LMO2, ABCA6, YWHAZ, H2BC4, HNRNPK, GPR52, SIAH2, HLA-DQB1, ATP6V1G1, LYPLA1, MATN2, CAPZA1, GCHFR, LMBRD1, ITIH5, C5AR1, CNR1, SDHD, TTYH2, REL, BCL7A, BANK1, FCER2, SSBP3, LNPEP, BACH2, FCAMR, LPL, MMP9, EML6, FAM174B, BPNT1, MBNL1, CKS2, COL6A2, P2RX5, MRPL51, GSTA4, TOP6BL, PMEPA1, MS4A6A, ELK3, DENND4A, COMMD8, S100A1, MMP15, ERGIC3, ARL2BP, GINS2, P2RY12, PKNOX1, GPR34, LBR, ADAMDEC1, ARHGAP23, ARHGAP19, SLCO2B1, SMDT1, SLC40A1, RARRES1, DDR2, VGLL4, TK1, ITM2C, IGFBP7, MMP12, CPNE5, H1-2, CDC42EP4, LAT2, ACY3, ALPK2, RGS9, H2BC5, CEP135, ASB13, RASSF2, CCNI, LTBP1, USP12, PCNA, WLS, PAG1, CAMK2B, KRT6A, CDC42, CD163L1, ANTXR1, TENT5C, FOLR2, H2AC7, H2BC18, MCM4, FAM90A1, IFNGR1, CTSD, SLC30A4, H2AC16, TNFRSF21, BIK, TSPAN10, FBXO44, UCP2, ROBO1, LRIG1, TUBB2A, CDC20, CKB, PRUNE2, GGT5, H3C4, PTCH2, CAPN3, KBTBD8, TRIB2, PAPPA, TERF2, TPX2, RTP5, PUS10, ISG20, BMERB1, COTL1, GNA13, ERMARD, YAP1, TMSB4X, ELL3, SUSD3, H2BC12L, H2AC19, SNX29, IRAG2, PDK4, CSNK1A1, CPNE3, CDKN3, MEF2C, L1CAM, PRC1, TCEA1, EIF2AK3, DEPDC1, PKP1, GPSM2, CXADR, CHN1, HS3ST1, PRRX1, MRC2, USP17L12, ZWINT, H2BC13, IQGAP3, DCAF12, HDAC1, PRDX2, PHGDH, CAPN6, MYH9, KATNAL1, GPR160, ZNF845, ITSN2, METAP2, MORF4L1, H2BC11, TMEM119, HMGN3, SOS1, TSLIG1, RARRES2, H3C12, MTSS2, SOX9, SHANK2, ARHGAP44, SULT1C2, MAST2, FGFR1, PLIN2, ZFP36L1, PTGDS, SWAP70, CERS4, H2BC9, CD82, STK17B, TVP23A, H4C4, SV2B, GRAMD4, GPR18, NFYB, SEMA7A, PTK2, RHOH, H2AC12, H1-4, OR5K4, SRSF1, HAMP, DNMT1, PTTG1, H4C3, RPS26, CBX3, PRLHR, MSI2, GABARAP, PIK3CG, H4C12, H4C15, ZNF595, KRT14, RBM38, CCDC69, MAML3, SLC2A1, POU2AF1, KRTAP10-3, PAPSS2, H4C8, RAD17, SERINC2, FAM163A, NCAPH, RFTN1, PPIC, H2AC20, RAB5B, MERTK, SIGLEC8, UBE2G1, RBP5, TOB2, SLC29A3, LIMD2, SPARC, EPHX2, ZFAND6, TLR10, SERF2, PTK2B, HACD2, TNFRSF17, POLH, ICOS, HMGN2, SNX19, MEF2D, YWHAH, S100A7, E2F5, ADTRP, USP17L7, SPATS2, SLC45A4, HMGB1, TREML1, IL21, RRM2B, NEK6, COX11, H2AC8, USP7, TOM1L1, CD53, HMOX1, DNASE1, ENPP2, PACS1, DOCK8, H4C6, RBPMS, CASK, CCNC, LYL1, SIGLEC15, MAN1C1, EEPD1, PRKCZ, SMIM14, CXCL13, LMO4, FCHO1, H2AC4, TRIM59, LYPD3, SDHB, ZFAND4, SPRED2, WDR76, F11R, ADM2, ITPR3, SLC25A42, MIXL1, MCM6, MYBL2, LSM14A, TBC1D4, TP53INP1, PTPRK, CCDC167, CORO1A, SH3KBP1, SLAMF6, RAB6B, HOPX, FAM111B, MOXD1, GRAP, COLEC12, CD79A, ABHD12, H3C15, BCL11A, NCOA3, FADS3, PXYLP1, C3, NDC1, PKDCC, PIK3C2B, IFT46, EZH2, LSM4, TNFRSF13C, H4C5, C4orf46, PRR23D2, DUT, PPP2R5C, GPNMB, H2AC11, BIRC5, CUL3, PLA2G4E, MSH6, DBNDD1, ACTR3, MTF2, DNAJC10, MKI67, COLQ, H2AX, SAR1A, KLHL6, RASGRP3, CAMK1, GLCCI1, CDC14B, CCNB1, SYPL1, SELPLG, PLA2G2D, MBNL3, TAF12, SEL1L3, CSTA, TNFRSF9, H3C8, CRIP1, ATP2A3, LANCL1, FABP3, CALB1, MOB3A, PRKD3, RAPGEF5, RAD21, TMEM123, BCAR3, GNG4, RRM1, TMEM255A, UBE2H, DCK, SYNE2, MDM4, CDK1, ABLIM1, H3C1, ITM2B, RBBP7, PPP1CA, H2AC17, ANLN, CTSH, GLIPR1, RAB9A, ABCA3, AP1B1, TMEM256, NEIL1, AURKB, FCRL1, KLF12, USP6NL, SYNM, CD27, MXD4, UBE2C, S1PR2, NANS, NRG2, ABCC3, HMCES, ASAH1, HIP1R, NCAPG, SPRING1, MZB1, RAMP1, WDTC1, PABPC1L2A, TPD52, WEE1, ALOX5, NCAPD2, TMEM178B, H4C2, MS4A1, SMOX, IFI27L2, NOVA1, BLOC1S2, DYNLT2B, XBP1, PKP2, EEIG1, FCF1, NAA38, C12orf57, USP1, ZNF254, H2BC6, SAMD15, AMFR, IL2RA, QPRT, PPP3CB, PLEKHF2, SLC15A2, MCUB, USP17L11, LGALS1, PEX5, PHF6, CLIP2, SERPINA9, MBNL2, FUCA1, DERL3, RAB42, EDEM1, NUPR1, FAM76B, TSPAN13, CENPH, AOC1, SHISA8, RAP1A, CCND3, CCDC102A, ODC1, ANP32B, DAZAP1, NLRP4, KNSTRN, CD180, HNRNPD, H3C7, LY86, NSD2, SCARA3, H1-5, PDLIM4, PITPNC1, TUBB, ARPC3, UCHL1, CNN2, ATP10D, CBX1, PLPP3, MAP4K2, DSC2, PPDPF, SELENOP, PTBP3, S1PR3, QTMAN, FNBP1, ICA1, PDGFD, LSAMP, NCOR2, TCL1A, ITGAX, NUGGC, MYH11, ENO2, GKAP1, NUAK1, LYPLAL1, CCL18, SERPINF1, MYBL1, ESRRG, FDCSP, MUC3A, KLHL5, H1-3, MCTP2, LRRK1, HSPA2, NAA50, LTB, ARHGDIB, SYNCRIP, ANKRD13A, EAF2, CRIP2, GCSAM, CD38, DHRS9, H3C10, CAP1, TOP2A, SNN, TPGS2, PTPRF, HLA-DOB, SERPINE2, SLC1A4, DGKD, VPREB3, ANP32E, VNN2, CCDC122, HS6ST1, MALT1, EGFR, SLFN13, GSTP1, BLK, NPHS1, H2AC13, PAFAH1B1, SH2B2, SSBP2, EXOC3L4, UGGT1, PNOC
Column: 41467_2024_46220_MOESM5_ESM.xlsx-Sheet1-Unnamed_21

Genes (468): KCNMA1, GPR171, OAS3, SOD2, RTL8A, DACH1, GPR65, KLHL8, KMO, LPGAT1, LECT2, CCL3L3, F13A1, FAM168A, EVA1B, CXCL2, TCIRG1, DNAAF9, KYNU, ZC3H12A, FMN1, LITAF, LAMB1, SLC2A9, ATP11A, OLFML2B, TMEM150B, GBP1, AXL, XAF1, OTULINL, GZMH, FCN1, EPDR1, LILRB3, SLC68A1, GK, CXCL12, SNX10, HGF, CD274, LRRC37B, HSD11B1, RIPOR1, MBOAT7, SH2D2A, NMRAL1, PRKAR2B, HLA-A, DUSP3, SIGLEC1, BAG2, KDSR, MCTP1, GPR155, APOL4, DTX3L, CLEC4E, RNF24, ZNF316, SLC39A8, MT2A, SLC31A1, SPP1, MTSS1, WSB1, SIGLEC9, CD163, ASGR1, LYST, GSAP, GBP2, FTH1, CD8A, PLXNA1, IL10RA, KLF11, FXYD2, PIK3R5, IDH1, CCSAP, FCER1G, TLR2, TAP1, SBNO2, ARHGEF10L, ABCC1, CCDC127, SIGLEC14, YPEL1, FCGR1A, BST1, DIP2A, FCGR2C, ADAMTSL4, C4BPB, IFI6, MRC1, PFKFB3, CTSK, RUNX2, APOL6, CD14, ARL4C, OSCAR, ALOX15B, SRC, VSIG4, ZNF710, LILRB2, COXFA4L3, ITSN1, SGTB, FRRS1, TRIM65, SPATA17, PLCB1, DAB2, ABL2, STAT4, CLEC1A, IFITM3, PARP12, AIMP2, FOS, SLC19A1, LRRK2, KIF1B, ADA2, PLEKHO1, HLA-DRB1, DRAM1, RGS2, JAML, TSHZ3, TGFBI, SLC2A14, CHSY3, HLA-C, ADAMTS2, SCARF1, APOL1, CLEC2B, MZT2B, TNFRSF1A, IL22RA2, HAPLN3, KLRC4, TSNARE1, SH3BP2, MFSD12, RCN3, C1QA, TGFB1, FOSL2, ANPEP, POLB, SOCS3, PIM1, CCL2, KMT5C, CCR5, STX3, PTPRE, ARPIN, JAKMIP1, GBP4, PLTP, ERVV-1, VPS26C, IQGAP2, MSR1, GGTA1, DISC1, EMILIN1, PNPLA6, MT1HL1, GIMAP7, AIFM3, LILRB5, CD72, IFI27, PLAUR, RTN1, ITGA1, TM4SF19, CD302, AK4, CLEC12A, APOL3, ISG15, RRP9, CCL3, PLAAT4, PTPDC1, ST3GAL5, ALDH1A1, PHLDB1, SLC37A3, FASLG, DDO, HLA-DQA2, TMEM170B, TXN, TTLL6, CHST7, SCPEP1, PARP10, CERS6, JUNB, CD93, CST3, CSF1R, ITGAE, SLAMF8, MS4A7, TRIM5, MT1H, GNLY, PTGER4, EMP3, CSGALNACT2, HK3, PPP1R15A, C19orf18, OLR1, ICAM1, STAT1, PILRA, REEP4, UNC93B1, SPATS2L, ARMS2, FCGR3A, TRIM22, STAB1, VWF, CFB, FLVCR1, HCST, HDHD5, GZMA, DUSP1, THEMIS, PRF1, MAP3K8, RILPL2, CPVL, SERPINA1, SLC31A2, ACE, CASP5, APOD, VCAN, ARHGAP18, ADGRE2, B4GALT1, IL17RA, SHTN1, TSPO, SAMD9, PFKFB4, CXCR6, WDR81, CXCL1, LPCAT2, ZFP57, C1QC, ATG16L2, GPX3, PNMA1, ARAP1, DOK2, FUOM, SCO2, SIK1, PTPRJ, CXCL9, IRAK3, CCL4L1, S100A9, CEP295NL, TRPM2, CLMN, IFI44L, STARD8, NXPH4, NAA80, ZBTB12, TMEFF1, NKG7, TYROBP, KLRK1, CHKA, IER3, HTRA1, SLC1A3, MYOF, ANTXR2, RUNX1, ATF5, PAK1, GASK1B, RCAN1, ENG, FZD2, IFNAR2, CRTAM, CXCL16, RAB31, MAB21L3, ST3GAL1, CRIM1, FGD4, ACSL1, FBP1, SLC2A3, SQOR, ADAMTS9, COL8A2, TYMP, ZNF516, APP, IFIT3, SECTM1, NAMPT, TBC1D8, GZMK, NRROS, PRR5L, LAG3, PTGER2, SOAT1, P4HA1, LY6H, CD248, UPP1, ORM1, FGL2, IL3RA, CISH, ZMYND15, SERPING1, MEOX1, CLEC4C, DPYD, IL1R1, PRAM1, SLC8A1, SIDT2, CARD6, CXCL10, C1QB, GRAMD1A, CLEC10A, LILRA5, TLR8, SSBP4, RNASE1, CST7, SERPINE1, C1orf162, ZEB2, THEMIS2, ARRB2, CD99L2, KIAA0513, AQP9, ZNF577, LYVE1, HSD17B4, PSTPIP2, SFXN3, DNAJC2, CYP1B1, FLT1, ADM, ENTPD6, SLAMF7, CXCL11, S100B, BMF, SLC16A3, CD36, OAF, PDPR, STARD3NL, FHL3, VPS9D1, IGFLR1, RHOBTB3, CD5L, TGM2, CFH, RABGGTA, CSF3R, NOD1, ITGA4, IL32, QSOX1, KLF6, ANKRD22, C4B, CIMAP1B, LRRC25, AGTRAP, TNFSF10, EMILIN2, PSG2, NRP1, GBP5, C2, PDE4DIP, DYSF, TMEM71, PDE3B, NFIC, NINJ1, CHST2, NAGA, GFRA2, RNF213, RNF144B, TRMU, CCL8, HTRA4, ITPR2, HLA-F, SIRPD, CCL5, FKBP6, PARVB, HSPA6, CBR1, CD209, SIGLEC10, PSME2, LILRA6, DDX60, FPR2, IRF1, FGD2, FAM20C, C1QL3, GIMAP6, ARMC2, ADGRE1, STAT2, MT1G, KIF13A, HELB, ANGEL1, IL10, PTGIR, FGR, SAMD3, CALHM6, MYO1F, LATS2, CCL13, MT1M, VAMP5, CHN2, SFRP4, USHBP1, CEBPB, HSPA1B, CCL4L2
Column: 41467_2024_46220_MOESM5_ESM.xlsx-Sheet1-Unnamed_26

Genes (367): TRMT1, EFEMP2, NFKBID, GPR137B, MAF, SOX8, LGALS3, VCAM1, NDRG1, TMEM119, TENT5C, ITM2A, GNG4, CCND2, TOM1L1, PLSCR1, MYO1B, FMNL2, NR2F2, SLC39A8, ADM2, UBD, RASGEF1A, DDR2, BTN2A2, COA7, TM9SF2, SH2D2A, SGPP2, CLEC17A, UBE2D4, GNG12, CYBRD1, CTSH, PPAN, RARB, HAMP, PDIA5, ADAMDEC1, FCER2, KRT32, IL21, AFAP1L2, CREB3L2, CLMP, FCAMR, CDC42EP4, SNX11, AKAP5, GPR82, TOX2, SCARA3, BATF, NGFR, ANK2, RARRES2, EPAS1, ETHE1, PTPN13, MS4A1, DSC2, SELENOM, NLN, HYOU1, ALPK2, GBP2, PLPP3, SAMSN1, PKDCC, SLAMF1, CALB1, SH2D1A, ICOS, CDK5R1, MDK, STAT6, TMEM147, HLA-DRB1, EGR1, VSIR, TMEM150C, CIITA, HLA-C, FCRL3, HLA-B, GPX1, TCF7, GBP4, NAA80, SLC7A6, CD14, GALNT6, SLC1A2, FDCSP, IL6R, IL27RA, LRRK2, PLEK, IL13RA1, ESAM, IRF5, C1orf115, DDX21, NR4A1, BCL2A1, ZAP70, CTSA, RAMP1, SYNGR3, IDO1, ACTRT3, CLU, ITK, TNFAIP2, CD72, NFKB2, CAPN6, SMOX, SSR4, ZMYND11, IL6ST, TMEM178B, NFKBIE, ABCA6, ICAM1, PTPN1, BCAR3, SVIL, IGLL5, KDM6B, SLFN5, CD3D, MAOB, TRAF1, PRDM1, DUSP22, FYB1, ABRACL, SLC2A3, HLA-DPA1, GADD45G, DDIT4, GNL3, ASB2, CR2, HLA-A, NEIL2, FOSL2, PNRC1, FRZB, ARNT2, POU2F2, CHST2, APOL4, IDE, ICAM3, JAK3, IPO4, P2RY12, CMSS1, CAMK1, LTBP3, SBNO2, ASCL2, BTN3A1, DUSP2, HTR3A, RRP12, LMO2, MVP, TMC8, BIRC3, FKBP11, TNFRSF1B, TNC, PRRX1, GAS6, CD5, GIMAP7, IQSEC1, CD69, PXDN, HPCAL1, PRKCH, LAP3, RAB13, MAP3K8, IRF4, BHLHE40, RTP5, HSP90B1, PDCD1LG2, FCRL5, HLA-DQB1, FSCN1, CSTA, CD3E, GLIS2, INAFM2, TNFRSF13B, CD83, DNAJB9, C3orf18, HSPA5, SERPINA3, TYMP, MYC, MPEG1, JAK2, EGR3, CD200, RGS1, PTPN6, DPY19L1, TNIK, DCBLD2, BCL3, ADAM8, ERFL, STAT1, ST8SIA1, JUNB, NFKBIA, CD28, PKP2, GULP1, ALDH8A1, CRELD2, PPP4R4, ALDOC, PDLIM3, NOVA1, TREML1, CXCL13, ZBP1, DNPH1, IFITM1, IER2, LYSMD2, PMEPA1, RRS1, PARP15, IFI30, MYO6, ITGB2, ATXN1, HLA-F, TRAF4, GPR132, ITGB4, CTLA4, BCL2, ICA1, TNFRSF9, SRGN, ZC3H12A, CD2, SPECC1, DSG2, THEMIS, MYBBP1A, VAV3, PEPD, FEZ1, GLIPR2, MGLL, TRIB1, PAM, IL2RG, SUB1, WWTR1, NOP16, HSPB8, WDR3, IRS2, KMO, VASP, IL2RB, ALCAM, SERPINE2, ITM2C, CAMKK2, ZNF593, RABEPK, NCF2, TIGIT, LCP2, SNX29, CD4, DNPEP, ROBO1, PAPPA, EXD3, SPOCK2, GATA3, STING1, CMTM3, HEPACAM, EGR2, MAPKAPK3, NECTIN2, PIWIL4, MOXD1, TRABD2A, ACTN1, MAN2A2, PIP4K2A, LY75, QTRT1, EXOC3L4, JCHAIN, SOCS3, ABI3BP, TMEM161A, TECPR1, MSMO1, PRKCQ, SLC17A9, RNASET2, CYTH4, CXCL14, DLGAP4, HLA-E, CEBPB, DSP, BOD1L2, SMCO4, BATF3, PARP9, FYN, DHRS9, LGALS9C, CDH11, BMI1, ZFP36L1, PLAGL1, SRM, NPDC1, CTHRC1, TAPBP, NRG2, XBP1, HAPLN3, PRDX4, PUS7, ACP5, HAL, SLC16A2, LACTB, IFRD2, DBNDD1, GPR183, EFNB2, TNFAIP3, MAL2, C3, TCF7L2, OR2T35, DUSP4, VPS37B, PLCB2, RAB27A, DCTD, SEMA7A, SRPRB, IRF2BP2, PAPSS2
Column: 41467_2024_46220_MOESM6_ESM.xlsx-Sheet1-Unnamed_1

Genes (276): SSBP2, CENPA, H2AC20, SNTA1, ALOX5, H2BC10, SYTL2, MYBL1, H2AC16, H2AC8, H2AX, CDC20, KANK1, TIMELESS, DCK, NDC1, DLGAP5, PRC1, H2AC11, UBE2J1, TYMS, TUBB2A, CDK1, GCSAM, NCAPG, INCENP, JPT1, MFHAS1, APOLD1, CKS1B, KIF22, CDKN2C, ANLN, TUBA1C, CCNB2, H2BC15, H2AC21, RACGAP1, POLH, GPSM2, MKI67, ARHGAP33, PBK, KIF23, TAPT1, DSTN, RASSF6, HJURP, H4C1, AICDA, H1-2, NCAPG2, H2BC7, PEX5, ST14, USP53, CXCR4, NOL9, H2BC17, RUBCNL, ZWINT, FHOD3, CCNA2, RFC3, H3C2, H2AC12, CDCA8, PRDM15, KMT2A, TUBB4B, H3C13, H2AC14, DMC1, BACH2, H3-4, C12orf75, H3C3, H4C3, HMMR, UBE2S, TACC3, AURKA, H2AC4, H1-5, PLIN3, S100A10, NUF2, H4C5, H2BC6, RUMY2, DTX1, FOXM1, H2BC3, LTB, H2BC12L, FAM107B, CENPF, SMARCA4, STMN1, PXMP2, TBC1D1, H2BC18, BIRC5, PSRC1, CCNB1, LSM10, H1-1, NEIL3, PSMD9, H3C4, H2AC7, KIFC1, NSD2, H4C12, MND1, SLC40A1, CDCA3, CDT1, SMC4, ARHGAP19, BUB1B, RCSD1, ECEL1, SLC35E3, H2AC6, SLCO3A1, H2BC4, HAUS8, KIF20B, HES6, SACK1D, NEK2, BCR, CDKN3, DERA, TPD52, CDC25B, BUB1, NUSAP1, H2AC17, FAM241A, GTSE1, ECT2, ARHGAP11A, SLX4, KIF20A, SGPP1, FANCA, ARL6IP1, H2BC26, BMP7, H3C11, MME, SLC30A4, PCLAF, PEG10, RBBP7, KIF4A, KIF2C, ARHGEF39, IL4R, CCND3, PHGDH, RNF144B, EZR, NT5C2, FAM111B, STK40, TCL1A, RAD17, DCAF12, RRM2, AURKB, H4C6, PLK1, NDC80, ISG20, CDK13, KANK2, KNL1, POU4F1, HMGN2, CDCA2, H3C7, H2AZ2, ARLN, MXD3, UBE2C, HMGB3, E2F2, KCNN3, BUB3, H1-3, H3C1, H2BC5, H1-10, CADPS, NCAPD2, RNF19B, TOP2A, H4C8, CENPE, CALM3, PTTG1, ASPM, SPAG5, TTK, H3C8, H1-4, CKAP2, KCTD7, PRR11, DEPDC1, CEP55, BLOC1S6, H4C15, NUGGC, TK1, ARHGAP11B, H2AZ1, EHMT1, PRKAR2B, MYBL2, KIF14, SPC24, HMGB2, H4C9, SUSD3, CENPM, KIF18B, SAC3D1, DHFR, IFT57, RAD21, TPX2, H4C4, H2BC9, RRM2B, SPRING1, H4C13, SHCBP1, H2AC19, H3C15, H2AC15, H2BC8, KNSTRN, KIF11, ALPK1, H3C12, SEC14L1, METAP2, H2BC13, CD27, TMPO, CCNF, DEPDC1B, H2BC14, CDCA7, PIF1, CFAP251, H3C10, MIS18BP1, CKAP5, SYBU, SGO2, KPNA2, RGCC, H2AC25, LPP, H4C2, H2AC13, H2BC11, FOXP1, TROAP, TCF3, S100Z
Column: 41467_2024_46220_MOESM6_ESM.xlsx-Sheet1-Unnamed_6

Paper: PMC10923916 (part 2 of 2)
